Paper: PMC7774734
Source: Rummagene, which extracts columns of genes from supplementary tables. Genes are given as human symbols even where the study used another organism, and not in the table's order.

Column: CAM4-9-9266-s006.xlsx-Supplementary_Table_2-Supplementary_Table_3_Correlation_analysis_between_expression_of_splicing_factors_and_PSI_values_of_AS_events
Caption: with patient survival (Pearson correlation coefficient >0.6 or < −0.6, p < 0.001; Table **S3**)  Table S3  Click here for additional data file
Genes (55): ALYREF AQR CDC5L CDK12 CELF3 CELF4 CELF5 CPSF6 CRNKL1 CWC22 DDX18 DDX21 DDX39A DDX39B DDX46 DHX15 DHX36 DHX57 DHX8 DHX9 DNAJC6 EIF3A ELAVL1 GEMIN5 GPATCH8 HNRNPAB HNRNPH1 HNRNPLL INTS7 LUC7L MATR3 MTREX MYEF2 NUDT21 PAXBP1 PRP4K PRPF40A PRPF8 PTBP1 RBMX RNPC3 SDE2 SF3B1 SF3B3 SNRNP200 SNRPB SREK1 SRRM2 SYNCRIP TIA1 TNPO1 YBX1 ZBTB35 ZC3H13 ZFR
